Gene lists read by software from the paper's tables and supplementary files (Rummagene). Names were converted to human gene symbols, whatever the organism studied; row order is not kept.

Genes (14): AKT1S1, BAD, CBY1, ESR1, FOXO1, GSK3B, HDAC4, HDAC5, HMGN1, HSF1, NRIP1, TFEB, TSC2, YAP1
Column: NIHMS1988703-supplement-1.pdf-0-Protein_symbol

Genes (17): AKT1S1, BAD, CBY1, CFL1, ESR1, FOXO1, GSK3B, H3C1, HDAC4, HDAC5, HMGN1, HSF1, NR4A1, NRIP1, TFEB, TSC2, YAP1
Column: NIHMS1988703-supplement-1.pdf-0-Gene_symbol

Genes (8): BAD, FOXO1, FOXO3, HDAC4, HDAC5, HSF1, MEF2C, NRIP1
Column: NIHMS1988703-supplement-1.pdf-1-Protein_symbol

Genes (9): BAD, CFL1, FOXO1, FOXO3, HDAC4, HDAC5, HSF1, MEF2C, NRIP1
Column: NIHMS1988703-supplement-1.pdf-1-Gene_symbol

Paper: PMC11081035
